Paper: PMC12136138 (part 2 of 2)
Source: Rummagene, which extracts columns of genes from supplementary tables. Genes are given as human symbols even where the study used another organism, and not in the table's order.

Column: iovs-66-6-7_s001.xlsx-Table_S3-Unnamed_1
Genes (598): A3GALT2 AAK1 ABHD18 ABHD6 ABITRAM ABLIM2 ABO ACOX3 ACP2 ADAM15 ADCY5 ADIPOQ ADNP AFAP1 AGBL2 AGRN AKR1A1 ALDH2 ALDH7A1 ALDH9A1 ALOX5 ANGPT1 ANGPTL2 ANKH ANKRD54 ANKRD7 ANXA11 ANXA4 APLNR APOLD1 AREL1 ARFGAP2 ARHGAP1 ARHGAP20 ARHGAP22 ARHGEF12 ARHGEF2 ARL17B ARMH1 ARMH4 ATF1 ATOH7 ATPSCKMT ATXN7L2 B3GNT7 B4GAT1 BAIAP2L2 BAMBI BANF1 BBS4 BCAR3 BEST4 BICC1 BIRC2 BIRC3 BRMS1 BTBD19 C14orf39 C19orf47 C1GALT1C1L C1QL4 C1QTNF4 C1orf122 C1orf159 C22orf23 C22orf31 C5orf63 C8orf76 CACFD1 CACNA2D2 CACNB4 CADM2 CALCRL CALHM6 CASTOR1 CAV1 CAV2 CCBE1 CCDC175 CCDC188 CCDC47 CCDC7 CCDC90B CCDC91 CCT5 CD79B CDAN1 CDC27 CDH11 CDHR3 CDKN2A CDKN2B CELF1 CELF2 CENPS CEP170 CFAP36 CFDP1 CFL1 CGNL1 CHD5 CHEK2 CHFR CHRNB1 CHST1 CIRSR CKAP5 CLIC5 CLK1 CNPY4 CNTF COL11A1 COL16A1 CPNE3 CPNE5 CREB3L2 CSE1L CSMD3 CSTPP1 CTTNBP2 CYB561D2 CYC1 CYP1A1 DAAM1 DCAF4 DCAF7 DDB2 DDX42 DERL1 DGCR8 DGKG DHRS7 DIP2B DISP3 DLG5 DMRTA1 DMWD DNALI1 DOCK5 DRAP1 DRC4 DSE DTX2 DYDC2 DYNC1H1 DYNLT4 DYNLT5 DYSF ECI1 ECM1 EEF1AKMT2 EFCAB13 EFEMP1 EFEMP2 EFNB3 EHD4 EIF1AD EIF4A3 EMID1 ERG ETS1 ETS2 ETV5 EXD2 EXO1 EXOSC10 EXOSC4 F2 F2R FAIM2 FAM171B FAM180B FAM3C FAM43A FAM53B FAM78B FCF1 FER FGF11 FHL3 FIP1L1 FLNB FLRT2 FMNL2 FMNL3 FMO4 FNBP1L FNTB FOLH1 FOSL1 FOXO3 FRS2 FUCA1 GABARAP GAL3ST3 GALR3 GARNL3 GAS7 GATA5 GBGT1 GCAT GEMIN7 GFER GFPT1 GLG1 GLP2R GLYAT GNAI1 GNL2 GNRH1 GOLGA8B GON4L GPA33 GPAA1 GPR179 GPR61 GRHL1 GTF2E2 H1-0 HCAR1 HDLBP HECTD3 HECTD4 HHATL HIVEP3 HMCN1 HMGXB3 HS3ST5 HSPA2 HSPA4L HTRA3 HYAL1 IFT25 IFT38 IFT74 IGHMBP2 IL12RB2 IL34 IL6 INPP4A INPP5K IQGAP1 IRX1 ISCA2 ISLR ISLR2 ITGA1 ITGA11 ITGA2 ITGAV ITGB1 ITGB5 ITPKB ITPRIPL1 IVNS1ABP KALRN KANK4 KCNH3 KCNIP2 KCNJ16 KCTD20 KCTD9 KLC2 KLC3 KLHL42 KPLCE KPNB1 KPRP KREMEN1 KRT15 LAMA5 LCA5 LCE1A LCE1D LCE1E LCE1F LCE2A LCE3D LCE4A LHPP LIMD2 LLPH LMO7 LMX1B LOX LOXL1 LPXN LRIG1 LRP4 LRRC1 LRRC37A LRRC52 LSM8 LTBP2 MADD MAEL MAF1 MAFF MAP3K11 MAP3K3 MAPK8IP1 MASP2 MAT1A MC1R ME3 MEAF6 MEGF10 MEOX1 MFF MGAM MGST3 MICALL1 MKX MLF1 MMACHC MNS1 MOCS1 MON1B MOV10 MRPL43 MRPS23 MSTO1 MTAP MTCH2 MTF1 MTMR3 MTOR MTX2 MUC13 MUS81 MUTYH MVB12B MXI1 MYBPC3 MYO1C NAA25 NBL1 NBPF3 NDUFS3 NDUFS5 NEFH NFASC NFIL3 NFU1 NHERF2 NLRC3 NOC2L NPC2 NPEPPS NPM3 NR1H3 NSF NTAQ1 NUCB2 NUP160 OBP2B ODAD2 OPLAH OPTN OTOS PACSIN3 PAFAH1B1 PARD6B PARP11 PAWR PBLD PCNX4 PCSK5 PDGFRL PDHX PDIA5 PEF1 PFAS PGRMC2 PHC2 PHF23 PI15 PITPNA PKHD1 PLCE1 PLEKHG3 PLEKHH2 PLEKHN1 PML POGK POLR2F POM121C POU2F3 POU6F2 PPFIA1 PPIL1 PPM1A PPP1R3A PPP1R7 PPP2R2C PPP6C PRG2 PROX2 PRPF19 PRR5 PRSS23 PRTFDC1 PRXL2A PSMC3 PSMC5 PSME4 PTCH2 PTGDR2 PTHLH PTPMT1 PTPN1 PTPRJ PVR PXT1 RAB15 RAB25 RAB3C RABEPK RALGPS1 RANBP17 RAPSN RASSF1 RCBTB1 RCN1 RELN REXO4 RHEBL1 RIC8B RIN1 RIT1 RNF149 RNF2 RORA RPA1 RSPO1 RTL10 RTN1 SACK1A SAXO2 SBF2 SCAI SCFD2 SCRN3 SDCCAG8 SEC14L2 SEC14L6 SEMA3A SEMA3D SEMA3E SEMA4G SEMA7A SEPTIN7 SERPINF1 SF3A3 SF3B3 SFTPA2 SGCZ SGSH SH3BP1 SHARPIN SHBG SIX6 SLC15A3 SLC16A8 SLC29A2 SLC2A8 SLC30A7 SLC35G6 SLC39A13 SLC43A2 SLC5A3 SLF2 SMAD6 SMARCD2 SMCP SMG6 SMIM14 SMYD4 SNIP1 SNRNP27 SNX30 SORBS2 SP3 SPACA6 SPDYE16 SPINK5 SPIRE2 SPMIP8 SPPL2B SPRYD7 SSC4D STAM2 STK31 STK38 STK38L STOML1 STRA6 STRADA STYX SUN1 SURF6 SUSD6 SWAP70 SYCE1L SYN3 SYNDIG1L SYNGR3 SYPL2 SYT11 TACO1 TADA1 TADA2B TANGO2 TBC1D21 TBKBP1 TBL3 TBX2 TBX21 TCF12 TCF25 TCN2 TES TFAM TFAP2B TFG TFPI THSD7A TIMP3 TLCD5 TLR3 TMBIM4 TMCO1 TMEM102 TMEM115 TMEM123 TMEM127 TMEM217 TMEM254 TMEM256 TMEM97 TNFRSF18 TNFSF13 TNFSF18 TPSG1 TRIB2 TRIM29 TRIOBP TRMT5 TROAP TSPAN11 TSPAN14 TSPYL1 TTC21B TTC28 TTLL10 TXN TXNRD2 UBQLN4 UMPS UPK3B UQCR10 UTP11 UTP18 VAV2 VCAM1 VCPKMT VPS37C WAC WDR75 WDR97 WEE1 XBP1 XDH XXYLT1 YES1 YLPM1 YWHAG ZBED11 ZBTB25 ZBTB34 ZBTB4 ZBTB43 ZFP91 ZMAT5 ZNF143 ZNF211 ZNF276 ZNF280D ZNF283 ZNF362 ZNF365 ZNF404 ZNF408 ZNF483 ZNF546 ZNF74 ZNFX1 ZP1

Column: iovs-66-6-7_s001.xlsx-Table_S4-Unnamed_1
Genes (522): ABCB9 ABHD18 ABHD8 ACAD10 ACAP3 ACP2 ACTR1B ADAM15 ADAMTS7 ADAMTS8 ADAP1 ADD3 ADRA1B AFAP1 AFF3 AGBL3 AGFG1 AGO1 AGO3 AIDA AKAP10 ALDH18A1 ALDH7A1 ALDH9A1 ANGPTL2 ANKH ANKRD13B ANKRD65 ANXA11 AP5B1 APOBEC3D AREL1 ARFGAP2 ARFIP1 ARHGAP1 ARHGAP27 ARHGEF12 ARHGEF5 ARL11 ARL17A ARL17B ARL6IP4 ARNT2 ARSI ATAD2 ATAD3A ATAD3C B3GNT7 BAIAP2L2 BANF1 BCAR3 BICC1 BIRC2 BIRC3 BLMH BMPR1A BORA BTRC C14orf39 C1QTNF4 C1orf216 C22orf23 C2orf76 CACNB4 CADM2 CALCRL CALD1 CALHM2 CAPZA1 CASP7 CAV1 CAV2 CBFA2T3 CBY1 CC2D2B CCDC188 CCDC81 CCDC88C CCDC91 CCNT2 CCT5 CD276 CDC42BPA CDCP1 CDH11 CDH19 CDK2AP1 CDKN1A CDKN2A CDKN2B CELF2 CEP112 CEP120 CEP126 CFAP300 CFL1 CGNL1 CHCHD6 CHEK2 CHST12 CKAP5 CLEC2D CLIC5 CLN5 CLSPN CMSS1 CNIH2 CNTF COL11A1 COL16A1 COL24A1 COL4A3 COL4A4 COL8A2 COLEC10 COLGALT2 COMT CORO6 CRHR1 CSF1R CSNK1E CSTPP1 CTNND1 CTSW CTTNBP2 CWH43 CYB561D2 CYB5R5 D2HGDH DAPP1 DBI DBT DCBLD2 DCHS2 DDAH1 DDB2 DDIT4L DDX17 DGKG DGKQ DHRS7 DIO2 DMRTA1 DNAJB11 DNAJB14 DNALI1 DOCK5 DRAP1 DTX2 DYM DYRK4 DYSF EDEM1 EEF1AKMT2 EFCAB5 EFEMP2 EHBP1 EHBP1L1 EIF1AD EMID1 ENDOD1 ENDOG EPB41L2 ERLEC1 ETS1 ETV7 F2 FAM114A1 FAM120B FAM180B FAM209B FAM221A FAM227A FAM53B FBLN5 FBXO32 FCF1 FHL3 FIBP FLRT2 FMNL1 FMNL2 FNBP1L FNDC3A FOXE1 FOXF2 FOXN4 FRMD6 G3BP2 GAB1 GAL3ST2 GALR3 GARNL3 GAS7 GCAT GIPC1 GJD2 GLP2R GLTP GLYCTK GNB1L GNL2 GNL3 GNRHR GOSR2 GPR88 GRAP GRB14 GSR GTF2E2 GTPBP1 H1-0 H2AZ1 H4C14 HACD3 HCAR1 HES4 HEXB HIP1 HMGXB3 HSCB HSF2 HTRA3 HYAL1 IDUA IL34 IL7 INPP5K INTS11 IPMK ISCA2 ITGA1 ITGB3 ITGB5 ITIH1 ITPR2 ITPRIPL1 JAM2 JOSD1 KALRN KANSL1 KCNA1 KCNH1 KCNK7 KCNN3 KCNQ3 KCTD20 KIAA0040 KLF5 KMT5A LAMTOR3 LAPTM4B LATS2 LGALS2 LHPP LMO7 LMX1B LOXL1 LPXN LRIG1 LRMDA LRP2BP LRP4 LRRC37A LRRC37A2 LRRC39 LTBP2 LTBP3 LTO1 LYPLAL1 LYSMD1 LZTFL1 MAD1L1 MADD MAP7D1 MAPK13 MAPT MAST4 ME3 MEAF6 METTL15 MFF MGAT4C MGAT5B MGST3 MIA3 MICAL3 MICALL1 MMAB MNS1 MOV10 MPHOSPH9 MPP7 MRPL20 MRPL37 MRPL39 MRPL40 MTAP MTCH2 MTERF2 MTF1 MTRFR MUS81 MVB12A MVB12B MYBPC3 MYO1C MYO9B MYOF MZT1 NAALADL1 NAF1 NBL1 NBPF19 NCR3LG1 NDUFA7 NEK4 NHLRC2 NMI NPC2 NR1H3 NRBF2 NSF NSRP1 NT5DC2 NTAQ1 NUCLEOLIN NUDT1 NUDT2 NUP54 NXF1 OCEL1 OGFOD2 OSBPL8 OSCP1 OTOGL OVOL1 PACSIN3 PAFAH1B1 PAWR PCNX4 PCSK2 PDCD1 PDHB PFN2 PIBF1 PIGC PITPNM2 PITX1 PKNOX2 PLAC9 PLEKHG2 PLEKHM1 PLSCR1 PM20D2 POLR1F POLR2F POR PPM1A PPP4R3B PRKCE PRKG1 PRR11 PRSS23 PSEN1 PSMC3 PSME4 PTEN PTHLH PTPMT1 PXT1 RALGPS1 RAPSN RASSF1 RERE RHOC RIC8B RILPL2 RIT1 RNF112 RNF212 RSPO1 RTL10 RTN1 RTN4R SACK1A SACK1G SAMD12 SARDH SCARB2 SCTR SDC3 SEMA3E SEPTIN7 SERINC1 SF3A3 SH3BP1 SH3TC2 SHISA9 SHLD2 SIGIRR SIX5 SIX6 SLC16A8 SLC25A18 SLC25A26 SLC25A45 SLC26A8 SLC2A12 SLC35G1 SLC38A3 SLC39A13 SLC43A1 SLC45A1 SLC48A1 SLC5A10 SLC6A4 SLF1 SMG6 SMIM18 SMPDL3A SNAP47 SNIP1 SNX32 SNX5 SPON2 SPPL2C SSBP3 SSH2 SSU72 STAM2 STIMATE STK38 STX17 STYX SUN2 SYMPK SYNDIG1L SYT13 TAL1 TANGO2 TBC1D13 TBC1D31 TBX1 TCF12 TCF7L2 TCOF1 TERB1 TES TFAP2B TFPI THSD7A TIGD3 TIGD6 TLCD5 TLR1 TLR6 TMCO1 TMEM120A TMEM135 TMEM17 TMEM177 TMEM181 TMEM263 TMEM37 TMEM45A TMOD2 TNFRSF11B TNFRSF18 TNS1 TNS3 TOMM22 TRAK1 TRAPPC3 TRAPPC8 TRIB2 TRIM2 TRIM29 TRIM58 TRIM73 TRIOBP TRMT5 TRPC6 TSEN15 TSGA10IP TSPAN11 TTC28 TTLL5 TUSC3 TWIST1 TXNDC16 TXNRD2 UACA UBE3B UBQLN4 UHMK1 UMPS UPP1 USP38 UTP11 UVSSA VCAM1 VDAC2 VPS13C VWA1 VWA2 WDR6 WDR82 WDR83OS WLS WNT11 WNT2B WNT3 YAP1 ZBTB43 ZC3H11B ZNF280D ZNF408 ZNF638 ZNHIT6 ZNRD2 ZRANB1

Column: iovs-66-6-7_s001.xlsx-Table_S5-Unnamed_1
Genes (528): A3GALT2 AAK1 ABHD18 ABHD6 ABLIM2 ACOX3 ACP2 ADAM15 ADCY5 ADIPOQ ADNP AFAP1 AGBL2 AGRN AKR1A1 ALDH2 ALDH7A1 ALDH9A1 ANGPT1 ANGPTL2 ANKH ANKRD54 ANKRD7 ANXA11 ANXA4 APLNR AREL1 ARFGAP2 ARHGAP1 ARHGEF12 ARHGEF2 ARL17B ARMH1 ARMH4 ATF1 ATPSCKMT ATXN7L2 B3GNT7 B4GAT1 BAIAP2L2 BAMBI BANF1 BBS4 BCAR3 BEST4 BIRC2 BIRC3 BRMS1 BTBD19 C14orf39 C19orf47 C1GALT1C1L C1QL4 C1QTNF4 C1orf122 C1orf159 C22orf23 C22orf31 C5orf63 C8orf76 CACNA2D2 CACNB4 CADM2 CALCRL CALHM6 CASTOR1 CAV1 CAV2 CCBE1 CCDC175 CCDC188 CCDC7 CCDC90B CCDC91 CCT5 CDAN1 CDC27 CDH11 CDKN2A CDKN2B CELF1 CELF2 CENPS CEP170 CFAP36 CFDP1 CFL1 CGNL1 CHD5 CHEK2 CHFR CHRNB1 CHST1 CIRSR CKAP5 CLIC5 CNTF COL11A1 COL16A1 CPNE3 CPNE5 CREB3L2 CSE1L CSMD3 CSTPP1 CTTNBP2 CYB561D2 CYC1 CYP1A1 DAAM1 DCAF4 DDB2 DERL1 DGCR8 DGKG DHRS7 DIP2B DISP3 DLG5 DMRTA1 DMWD DNALI1 DOCK5 DRAP1 DRC4 DSE DTX2 DYDC2 DYNC1H1 DYNLT4 DYSF ECI1 ECM1 EEF1AKMT2 EFEMP1 EFEMP2 EFNB3 EHD4 EIF1AD EIF4A3 EMID1 ERG ETS1 ETS2 ETV5 EXD2 EXO1 EXOSC10 EXOSC4 F2 F2R FAIM2 FAM171B FAM180B FAM43A FAM53B FAM78B FCF1 FER FGF11 FHL3 FIP1L1 FLNB FLRT2 FMNL2 FMNL3 FNBP1L FNTB FOLH1 FOSL1 FOXO3 FRS2 GABARAP GAL3ST3 GALR3 GARNL3 GAS7 GATA5 GCAT GEMIN7 GFER GFPT1 GLG1 GLP2R GLYAT GNAI1 GNL2 GNRH1 GOLGA8B GON4L GPA33 GPAA1 GPR179 GPR61 GRHL1 GTF2E2 H1-0 HCAR1 HDLBP HECTD3 HECTD4 HHATL HIVEP3 HMCN1 HMGXB3 HS3ST5 HSPA2 HSPA4L HTRA3 HYAL1 IFT38 IFT74 IGHMBP2 IL34 INPP4A INPP5K IQGAP1 IRX1 ISCA2 ISLR ISLR2 ITGA1 ITGA11 ITGA2 ITGAV ITGB1 ITGB5 ITPRIPL1 IVNS1ABP KALRN KCNH3 KCNIP2 KCTD20 KCTD9 KLC2 KLC3 KLHL42 KPLCE KPRP KREMEN1 KRT15 LAMA5 LCA5 LCE1A LCE1D LCE1E LCE1F LCE2A LCE3D LCE4A LLPH LMO7 LMX1B LOX LOXL1 LPXN LRIG1 LRP4 LRRC1 LRRC37A LRRC52 LSM8 LTBP2 MADD MAEL MAF1 MAFF MAP3K11 MAPK8IP1 MASP2 MAT1A MC1R ME3 MEAF6 MEGF10 MEOX1 MGST3 MICALL1 MKX MLF1 MMACHC MNS1 MOCS1 MON1B MOV10 MRPS23 MSTO1 MTAP MTCH2 MTF1 MTMR3 MTOR MTX2 MUC13 MUS81 MUTYH MVB12B MYBPC3 MYO1C NAA25 NDUFS3 NDUFS5 NEFH NFASC NFU1 NHERF2 NLRC3 NOC2L NPC2 NPM3 NR1H3 NSF NTAQ1 NUP160 ODAD2 OPLAH OPTN OTOS PACSIN3 PAFAH1B1 PARD6B PARP11 PCNX4 PDGFRL PDIA5 PEF1 PFAS PGRMC2 PHC2 PHF23 PI15 PITPNA PKHD1 PLEKHG3 PLEKHH2 PLEKHN1 PML POGK POLR2F POM121C POU2F3 POU6F2 PPFIA1 PPIL1 PPM1A PPP1R3A PPP1R7 PPP2R2C PRG2 PROX2 PRPF19 PRR5 PRSS23 PRTFDC1 PRXL2A PSMC3 PSME4 PTCH2 PTGDR2 PTHLH PTPMT1 PTPN1 PTPRJ PVR PXT1 RAB15 RAB25 RAB3C RALGPS1 RANBP17 RAPSN RASSF1 RCBTB1 RHEBL1 RIC8B RIN1 RIT1 RNF149 RNF2 RORA RPA1 RSPO1 RTL10 RTN1 SACK1A SAXO2 SBF2 SCFD2 SCRN3 SDCCAG8 SEC14L2 SEC14L6 SEMA3A SEMA3D SEMA3E SEMA7A SEPTIN7 SERPINF1 SF3A3 SF3B3 SFTPA2 SGCZ SGSH SH3BP1 SHARPIN SHBG SIX6 SLC15A3 SLC16A8 SLC29A2 SLC2A8 SLC30A7 SLC35G6 SLC39A13 SLC43A2 SLC5A3 SMAD6 SMCP SMG6 SMIM14 SMYD4 SNIP1 SNRNP27 SNX30 SORBS2 SP3 SPACA6 SPDYE16 SPINK5 SPIRE2 SPMIP8 SPPL2B SPRYD7 SSC4D STAM2 STK38 STK38L STOML1 STRA6 STYX SUN1 SUSD6 SWAP70 SYCE1L SYN3 SYNDIG1L SYNGR3 SYPL2 SYT11 TADA1 TADA2B TANGO2 TBC1D21 TBL3 TBX2 TCF12 TCF25 TCN2 TES TFAP2B TFG TFPI THSD7A TIMP3 TLCD5 TLR3 TMBIM4 TMCO1 TMEM102 TMEM115 TMEM123 TMEM127 TMEM217 TMEM254 TMEM256 TNFRSF18 TNFSF13 TPSG1 TRIB2 TRIM29 TRIOBP TRMT5 TROAP TSPAN11 TSPAN14 TSPYL1 TTC21B TTC28 TTLL10 TXN TXNRD2 UBQLN4 UMPS UPK3B UQCR10 UTP11 VCAM1 VCPKMT VPS37C WAC WDR75 WDR97 WEE1 XBP1 XXYLT1 YES1 YLPM1 YWHAG ZBED11 ZBTB25 ZBTB34 ZBTB4 ZBTB43 ZFP91 ZMAT5 ZNF143 ZNF211 ZNF276 ZNF280D ZNF283 ZNF362 ZNF404 ZNF408 ZNF483 ZNF546 ZNF74 ZNFX1 ZP1

Column: iovs-66-6-7_s001.xlsx-Table_S6-Unnamed_1
Genes (464): ABCB9 ABHD18 ABHD8 ACAD10 ACAP3 ACP2 ACTR1B ADAM15 ADAMTS7 ADAMTS8 ADAP1 ADRA1B AFAP1 AFF3 AGBL3 AGFG1 AGO1 AGO3 AIDA AKAP10 ALDH18A1 ALDH7A1 ALDH9A1 ANKH ANKRD65 AP5B1 APOBEC3D AREL1 ARFGAP2 ARHGAP1 ARHGAP27 ARHGEF12 ARHGEF5 ARL11 ARL17A ARL17B ARL6IP4 ARNT2 ARSI ATAD2 ATAD3A ATAD3C B3GNT7 BAIAP2L2 BANF1 BCAR3 BIRC2 BIRC3 BORA C14orf39 C1QTNF4 C1orf216 C22orf23 C2orf76 CACNB4 CADM2 CALD1 CAPZA1 CASP7 CAV1 CAV2 CBFA2T3 CBY1 CC2D2B CCDC188 CCDC81 CCDC88C CCDC91 CCT5 CD276 CDC42BPA CDCP1 CDH11 CDK2AP1 CDKN1A CDKN2A CDKN2B CELF2 CEP120 CEP126 CFAP300 CFL1 CGNL1 CHCHD6 CHEK2 CHST12 CKAP5 CLEC2D CLIC5 CLN5 CLSPN CMSS1 CNIH2 CNTF COL11A1 COL16A1 COL24A1 COL4A3 COL4A4 COL8A2 COLEC10 COMT CRHR1 CSF1R CSNK1E CSTPP1 CTNND1 CTSW CTTNBP2 CWH43 CYB561D2 CYB5R5 D2HGDH DAPP1 DBI DBT DCBLD2 DDAH1 DDB2 DDIT4L DDX17 DGKG DGKQ DHRS7 DIO2 DMRTA1 DNAJB11 DNAJB14 DNALI1 DOCK5 DRAP1 DTX2 DYRK4 DYSF EDEM1 EEF1AKMT2 EFEMP2 EHBP1 EHBP1L1 EIF1AD EMID1 ENDOG ERLEC1 ETS1 ETV7 F2 FAM114A1 FAM120B FAM180B FAM209B FAM221A FAM227A FAM53B FBLN5 FBXO32 FCF1 FHL3 FIBP FLRT2 FMNL1 FMNL2 FNBP1L FNDC3A FOXF2 FOXN4 FRMD6 G3BP2 GAB1 GAL3ST2 GALR3 GAS7 GCAT GIPC1 GJD2 GLP2R GLTP GLYCTK GNB1L GNL2 GNL3 GPR88 GRAP GRB14 GSR GTF2E2 GTPBP1 H1-0 H2AZ1 H4C14 HACD3 HCAR1 HES4 HEXB HIP1 HMGXB3 HSCB HSF2 HTRA3 HYAL1 IDUA IL34 IL7 INPP5K INTS11 ISCA2 ITGA1 ITGB5 ITIH1 ITPR2 ITPRIPL1 JAM2 JOSD1 KALRN KANSL1 KCNA1 KCNH1 KCNK7 KCNN3 KCNQ3 KCTD20 KIAA0040 KLF5 KMT5A LAMTOR3 LAPTM4B LATS2 LGALS2 LMO7 LOXL1 LPXN LRIG1 LRP4 LRRC37A LRRC37A2 LRRC39 LTBP2 LTBP3 LTO1 LYPLAL1 LYSMD1 LZTFL1 MAD1L1 MADD MAP7D1 MAPK13 MAPT MAST4 ME3 MEAF6 MFF MGAT4C MGST3 MIA3 MICAL3 MICALL1 MMAB MNS1 MOV10 MPHOSPH9 MPP7 MRPL20 MRPL37 MRPL39 MRPL40 MTAP MTCH2 MTERF2 MTF1 MTRFR MUS81 MVB12A MYBPC3 MYO1C MYO9B MYOF MZT1 NAALADL1 NBPF19 NDUFA7 NEK4 NHLRC2 NMI NPC2 NR1H3 NSF NT5DC2 NTAQ1 NUCLEOLIN NUDT1 NUDT2 NUP54 NXF1 OCEL1 OGFOD2 OSBPL8 OSCP1 OTOGL OVOL1 PACSIN3 PAFAH1B1 PAWR PCNX4 PCSK2 PDCD1 PDHB PFN2 PIBF1 PIGC PITPNM2 PITX1 PKNOX2 PLEKHG2 PLEKHM1 PLSCR1 PM20D2 POLR1F POLR2F POR PPM1A PPP4R3B PRKCE PRR11 PRSS23 PSEN1 PSMC3 PSME4 PTEN PTHLH PTPMT1 PXT1 RAPSN RASSF1 RHOC RIC8B RILPL2 RIT1 RNF112 RNF212 RSPO1 RTL10 RTN1 RTN4R SACK1A SACK1G SAMD12 SCARB2 SCTR SDC3 SEMA3E SEPTIN7 SERINC1 SF3A3 SH3BP1 SH3TC2 SHISA9 SHLD2 SIX5 SIX6 SLC16A8 SLC25A18 SLC25A26 SLC25A45 SLC26A8 SLC2A12 SLC35G1 SLC38A3 SLC39A13 SLC43A1 SLC48A1 SLC5A10 SLF1 SMG6 SMIM18 SMPDL3A SNAP47 SNIP1 SNX32 SNX5 SPON2 SPPL2C SSBP3 SSU72 STAM2 STIMATE STK38 STX17 STYX SUN2 SYMPK SYNDIG1L SYT13 TANGO2 TBC1D13 TBC1D31 TBX1 TCF12 TCF7L2 TCOF1 TERB1 TES TFAP2B THSD7A TIGD3 TIGD6 TLCD5 TLR1 TLR6 TMCO1 TMEM120A TMEM135 TMEM17 TMEM177 TMEM181 TMEM263 TMEM37 TMEM45A TMOD2 TNFRSF11B TNFRSF18 TNS1 TNS3 TOMM22 TRAK1 TRAPPC3 TRIB2 TRIM29 TRIM58 TRIM73 TRIOBP TRMT5 TRPC6 TSGA10IP TSPAN11 TTC28 TTLL5 TUSC3 TWIST1 TXNDC16 TXNRD2 UACA UBE3B UBQLN4 UMPS UPP1 USP38 UTP11 UVSSA VCAM1 VPS13C VWA1 VWA2 WDR6 WDR82 WDR83OS WLS WNT2B YAP1 ZC3H11B ZNF280D ZNF408 ZNF638 ZNHIT6 ZNRD2 ZRANB1

Column: iovs-66-6-7_s001.xlsx-Table_S7-Table_S7_The_results_of_significant_genes_identified_in_MAGMA_gene-based_analysis_discovery
Genes (490): AAK1 ABCA1 ABHD18 ABITRAM ABLIM2 ACP2 ADAM12 ADAMTS13 ADAMTS8 ADCY5 ADRB2 AFAP1 AGBL2 AGER AGMO AKAP5 ALDH9A1 ANGPT1 ANGPT2 ANGPTL2 ANGPTL7 ANKH ANKRD54 ANKRD7 ANO7 AP5B1 APH1A APIP AREL1 ARFGAP2 ARHGAP1 ARHGAP35 ARHGEF12 ARHGEF16 ARHGEF3 ARID5B ARMH1 ATAD2 ATF6B ATOH7 ATXN7L2 AZU1 BABAM2 BAMBI BARX2 BCAR3 BCAS3 BFSP2 BICC1 BIRC3 BMAL2 BRMS1 BRSK2 BZW1 C14orf39 C1QL4 C1orf87 C2CD3 CACHD1 CACNB4 CADM2 CALCRL CASZ1 CAV1 CAV2 CCBE1 CCDC117 CCDC7 CCDC91 CD247 CDC27 CDH11 CDKN2A CDKN2B CELF1 CEP170 CFAP36 CFTR CHD5 CHRNB1 CHURC1-FNTB CIROZ CIRSR CKAP5 CLASRP CNOT11 COL11A1 COL16A1 COQ8A CPEB1 CPED1 CREB3L2 CRY2 CSF1R CSF2 CSTPP1 CTBP2 CTNNAL1 CTTNBP2 CYB561D2 CYP21A2 DACT1 DAGLA DAPK2 DCAF5 DCAF7 DCLK1 DDB2 DGKG DHX40 DIP2B DISP3 DNALI1 DNM3 DOCK5 DSE DTNB DTX2 DYDC1 DYDC2 DYNC1H1 EBPL ECI1 EEIG1 EFEMP1 EFEMP2 EFHC1 EGFL7 EIF2B3 EIF3L ELP1 ELP4 EMCN EMID1 ERBB4 ERG ESYT1 ETS1 EXD3 EXOC2 EXOC3L2 F2 FAIM2 FAM171B FAM3C FAM53B FAM78B FASLG FASN FBXO32 FCF1 FER FGF11 FMNL2 FNBP4 FNDC3B FNTB FOLH1 FOSL1 FOXO3 FOXP1 FTH1 GAL3ST1 GAS7 GCAT GFPT1 GLP2R GMDS GNL2 GOLGA8B GPA33 GPAA1 GPD2 GPR88 GRIK4 GTF2E2 HCAR3 HDLBP HIVEP3 HLA-A HLA-DOA HLA-DPB1 HLA-F HMCN1 HMGA2 HMGXB3 HORMAD2 HS3ST5 HSCB HSPA4L IFRD2 IGHMBP2 IL17F IL34 INPP5B INPP5K ISCA2 ISLR ITGA1 ITGAV ITGB1 ITGB5 ITPR2 KALRN KCNIP2 KCNK5 KCNN4 KCNQ2 KCTD20 KPLCE KPRP KREMEN1 KRTAP19-8 LALBA LCE1C LCE1E LCE2B LCE3D LDLRAD1 LHPP LLPH LMO7 LMX1A LMX1B LOXL1 LRMDA LRP4 LRRC42 LRRC52 LTBP2 LYPD5 MADD MAF1 MAP3K3 MAT1A MAX MBLAC1 MCM3 MCPH1 ME3 MEAF6 MECOM MEOX1 MFSD8 MGST3 MICA MICALL1 MIP MKX MLLT3 MMP16 MNAT1 MOB3B MORN1 MSI2 MTAP MTFP1 MTMR3 MUC13 MVB12B MYBPC3 MYL4 MYL6 MYO1C MYOC MYPN NBPF3 NCKAP5L NDUFS3 NFASC NFIA NFU1 NHERF2 NIBAN2 NLGN2 NOL12 NOXO1 NPC2 NPEPPS NPM3 NPW NR1H3 NR3C1 NTAQ1 NUCB2 NUP160 OAF OBP2B ODAD2 OPLAH OR1S2 OR4A16 OR4A47 OR4B1 OR4D2 OR4X1 OR5D13 OR5D14 OR5J2 OR5M10 OR5T2 OR8J1 OR8J3 OR8K1 OR9G4 OTX2 PACSIN3 PALM2AKAP2 PAN3 PAPLN PARVA PBX1 PBX3 PCDH9 PCGF2 PCSK5 PDE7B PDHX PDIA5 PDLIM4 PGF PGRMC2 PIGC PIK3C2A PIP5KL1 PITPNA PITX2 PKD1 PKHD1 PLA2G2A PLCD3 PML PNPT1 POLR2A POLR2F POU2F3 POU6F2 PPM1E PPP1R3A PPP4R3B PPP6C PRKCH PRPF19 PRRC2C PRSS23 PRXL2A PSMC3 PSMD7 PTBP1 PTPN1 PTPRJ PXT1 RABEPK RALGPS1 RANBP17 RAPSN RARB RASSF1 RBPMS RELN RFPL1 RFX4 RFX6 RIN1 RING1 RIT1 RNF215 RNF223 RPRML RPS13 RSPO1 RTKN2 RTL10 SACK1A SACS SAXO2 SCAI SCFD2 SCRN3 SEC14L2 SEC14L4 SEC14L6 SEMA3A SEMA3D SEMA3E SEPTIN7 SERPINF1 SFPQ SH2D4B SHARPIN SIX1 SIX4 SIX6 SLC25A31 SLC26A2 SLC29A2 SLC30A10 SLC35F4 SLC35G6 SLC39A13 SLC4A1 SLF2 SLMAP SMAD6 SMG6 SNIP1 SORBS2 SORCS2 SOX10 SPI1 SPINK5 SPIRE2 SSC4D SSR2 ST6GALNAC6 STAM2 STK38 STK38L STOML1 STRA6 SURF6 SVEP1 SYN3 SYNDIG1L SYNGR3 TADA1 TANGO2 TANK TBC1D10A TBC1D21 TBK1 TBKBP1 TBL3 TCF12 TCF4 TES TFAP2B TFEC TFPI THSD7A TIGD6 TLCD5 TLR3 TMBIM4 TMCO1 TMEM115 TMEM119 TMEM151A TMEM53 TNS1 TNXB TP53AIP1 TRAPPC3 TRIB2 TRIM48 TRIM64C TRIOBP TSC2 TSPAN14 TSPYL6 TTC28 TXN UCK2 UNG UQCR10 VAV2 VGLL3 VPS54 VPS9D1 WAC WDR6 WDR97 WNT9B XBP1 YLPM1 ZBTB25 ZBTB34 ZBTB4 ZCCHC24 ZFP91 ZMAT5 ZMYND10 ZNF280D ZNF362 ZNF404 ZNF408 ZNF45 ZP1 ZP3 ZSCAN20

Column: iovs-66-6-7_s001.xlsx-Table_S7-Unnamed_1
Genes (487): AAK1 ABCA1 ABHD18 ABITRAM ABLIM2 ACP2 ADAM12 ADAMTS13 ADAMTS8 ADCY5 ADRB2 AFAP1 AGBL2 AGER AGMO AKAP5 ALDH9A1 ANGPT1 ANGPT2 ANGPTL2 ANGPTL7 ANKH ANKRD54 ANKRD7 ANO7 AP5B1 APH1A APIP AREL1 ARFGAP2 ARHGAP1 ARHGAP35 ARHGEF12 ARHGEF16 ARHGEF3 ARID5B ARMH1 ATAD2 ATF6B ATOH7 ATXN7L2 AZU1 BABAM2 BAMBI BARX2 BCAR3 BCAS3 BFSP2 BICC1 BIRC3 BMAL2 BRMS1 BRSK2 BZW1 C14orf39 C1QL4 C1orf87 C2CD3 CACHD1 CACNB4 CADM2 CALCRL CASZ1 CAV1 CAV2 CCBE1 CCDC117 CCDC7 CCDC91 CD247 CDC27 CDH11 CDKN2A CDKN2B CELF1 CEP170 CFAP36 CFTR CHD5 CHRNB1 CHURC1-FNTB CIROZ CIRSR CKAP5 CLASRP CNOT11 COL11A1 COL16A1 COQ8A CPEB1 CPED1 CREB3L2 CRY2 CSF1R CSF2 CSTPP1 CTBP2 CTNNAL1 CTTNBP2 CYB561D2 CYP21A2 DACT1 DAGLA DAPK2 DCAF5 DCAF7 DCLK1 DDB2 DGKG DHX40 DIP2B DISP3 DNALI1 DNM3 DOCK5 DSE DTNB DTX2 DYDC1 DYDC2 DYNC1H1 EBPL ECI1 EEIG1 EFEMP1 EFEMP2 EFHC1 EGFL7 EIF2B3 EIF3L ELP1 ELP4 EMCN EMID1 ERBB4 ERG ESYT1 ETS1 EXD3 EXOC2 F2 FAIM2 FAM171B FAM3C FAM53B FAM78B FASLG FASN FBXO32 FCF1 FER FGF11 FMNL2 FNBP4 FNDC3B FNTB FOLH1 FOSL1 FOXO3 FOXP1 FTH1 GAL3ST1 GAS7 GCAT GFPT1 GLP2R GMDS GNL2 GOLGA8B GPA33 GPAA1 GPD2 GPR88 GRIK4 GTF2E2 HCAR3 HDLBP HIVEP3 HLA-A HLA-DOA HLA-DPB1 HLA-F HMCN1 HMGA2 HMGXB3 HORMAD2 HS3ST5 HSCB HSPA4L ID1 IFRD2 IGHMBP2 IL17F IL34 INPP5B INPP5K ISCA2 ISLR ITGA1 ITGAV ITGB1 ITGB5 ITPR2 KALRN KCNIP2 KCNK5 KCNN4 KCNQ2 KCTD20 KPLCE KPRP KREMEN1 KRTAP19-8 LALBA LCE1C LCE1E LCE2B LCE3D LDLRAD1 LHPP LLPH LMO7 LMX1A LMX1B LOXL1 LRMDA LRP4 LRRC42 LRRC52 LTBP2 LYPD5 MADD MAF1 MAP3K3 MAT1A MAX MBLAC1 MCM3 MCPH1 ME3 MEAF6 MECOM MEOX1 MFSD8 MGST3 MICA MICALL1 MIP MKX MLLT3 MMP16 MNAT1 MOB3B MORN1 MSI2 MTAP MTFP1 MTMR3 MUC13 MVB12B MYBPC3 MYL4 MYL6 MYO1C MYOC MYPN NBPF3 NCKAP5L NDUFS3 NFASC NFIA NFU1 NHERF2 NIBAN2 NLGN2 NOXO1 NPC2 NPEPPS NPM3 NPW NR1H3 NR3C1 NTAQ1 NUCB2 NUP160 OAF OBP2B ODAD2 OPLAH OR1S2 OR4A16 OR4A47 OR4B1 OR4D2 OR4X1 OR5D14 OR5J2 OR5M10 OR5T2 OR8J1 OR8J3 OR8K1 OR9G4 OTX2 PACSIN3 PAN3 PAPLN PARVA PBX1 PBX3 PCDH9 PCSK5 PDE7B PDHX PDIA5 PDLIM4 PGF PGRMC2 PIGC PIK3C2A PIP5KL1 PITPNA PITX2 PKD1 PKHD1 PLA2G2A PLCD3 PML PNPT1 POLR2A POLR2F POU2F3 POU6F2 PPM1E PPP1R3A PPP6C PRKCH PRPF19 PRRC2C PRSS23 PRXL2A PSMC3 PSMD7 PTBP1 PTPN1 PTPRJ PXT1 RABEPK RALGPS1 RANBP17 RAPSN RARB RASSF1 RBPMS RELN RFPL1 RFX4 RFX6 RIN1 RING1 RIT1 RNF215 RNF223 RPRML RPS13 RSPO1 RTKN2 RTL10 SACK1A SACS SAXO2 SCAI SCFD2 SCRN3 SEC14L2 SEC14L4 SEC14L6 SEMA3A SEMA3D SEMA3E SEPTIN2 SEPTIN7 SERPINF1 SFPQ SH2D4B SHARPIN SIX1 SIX4 SIX6 SLC25A31 SLC26A2 SLC29A2 SLC30A10 SLC35F4 SLC35G6 SLC39A13 SLC4A1 SLF2 SLMAP SMAD6 SMG6 SNIP1 SORBS2 SORCS2 SOX10 SPI1 SPINK5 SPIRE2 SSC4D SSR2 ST6GALNAC6 STAM2 STK38 STK38L STOML1 STRA6 STYXL2 SURF6 SVEP1 SYN3 SYNDIG1L SYNGR3 TADA1 TANGO2 TANK TBC1D10A TBC1D21 TBK1 TBKBP1 TBL3 TCF12 TCF4 TES TFAP2B TFEC TFPI THSD7A TIGD6 TLCD5 TLR3 TMBIM4 TMCO1 TMEM115 TMEM119 TMEM151A TMEM53 TNS1 TNXB TP53AIP1 TRAPPC3 TRIB2 TRIM48 TRIM64C TRIOBP TSC2 TSPAN14 TSPYL6 TTC28 TXN UCK2 UNG UQCR10 VAV2 VGLL3 VPS54 VPS9D1 WAC WDR6 WDR97 WNT9B XBP1 YLPM1 ZBTB25 ZBTB34 ZBTB4 ZCCHC24 ZFP91 ZMAT5 ZMYND10 ZNF280D ZNF362 ZNF404 ZNF408 ZNF45 ZP1 ZP3 ZSCAN20

Column: iovs-66-6-7_s001.xlsx-Table_S8-Table_S8_The_results_of_significant_genes_identified_in_MAGMA_gene-based_analysis_replication
Genes (254): ABCA1 ABLIM2 ABRAXAS2 ACP2 ADAMTS8 AFAP1 AGER AGPAT1 AIF1 ALDH9A1 ANGPT1 ANGPT2 ANGPTL2 ANKH APOE ARFGAP2 ARHGAP1 ARHGAP27 ARHGAP8 ARHGEF12 ARHGEF3 ARL17B ATAD2 ATP13A3 BAG6 BANF1 BCAS3 BICC1 BMPR1A C14orf39 C9 CADM2 CALD1 CAV1 CAV2 CBY1 CCT5 CDC27 CDH11 CDKN2A CDKN2B CEP112 CEP120 CFAP300 CFL1 CHEK2 CKAP5 CLIC5 COL11A1 COL4A3 COL8A2 COLEC12 CRHR1 CSTPP1 CTSW D2HGDH DAPP1 DDB2 DDX17 DHRS7 DIS3 DMC1 DNAJB14 DNALI1 DNM3 EEF1AKMT2 EFCAB5 EFEMP2 EGFL8 EGLN3 EHBP1L1 EID2 EMID1 ERG ETS1 EXOC2 F2 FAM227A FAM53B FBXO32 FIBP FIP1L1 FMNL2 FNDC3B FOSL1 FOXE1 FOXP1 FSAF1 GADD45GIP1 GARNL3 GAS7 GCAT GLIS1 GMDS GNB1L GNL2 GPR88 GRAP2 GTF2E2 GTPBP1 H2AZ1 HAUS8 HLA-A HLA-F HMGXB3 HSF2 HSPA4L INPP5K ITIH1 ITPR2 JOSD1 KALRN KANSL1 KCNH5 KCNK5 KCNK7 KCTD20 KCTD6 KLF3 KLF5 LAMTOR3 LATS2 LMO7 LMX1B LOXL1 LRP4 LRRC52 LRRC9 LTBP2 LTBP3 MADD MAP7D1 MAPK14 MAPT ME3 MEAF6 MECOM MGME1 MGST3 MICAL3 MOV10 MPHOSPH9 MTAP MTRFR MUS81 MVB12B MYBPC3 MYL4 MYO9B NEU1 NOL12 NPC2 NR1H3 NSF NSRP1 NT5DC2 NTAQ1 OGFOD2 OVOL2 PACSIN3 PBX2 PCNX4 PDE7B PIBF1 PITPNM2 PKHD1 PLEKHM1 PLEKHS1 PLK4 PNPT1 POLR1F POU2F3 POU6F2 PPT2 PRDM16 PRR5-ARHGAP8 PRRC2A PRRT1 PRSS23 PSAT1 PUSL1 PXT1 RALGPS1 RAPSN RELN RFX4 RHBDD2 RIC8B RNF212 RNF5 RSPO1 RTL10 SACK1A SART1 SCFD2 SCTR SCYL1 SEMA3E SEMA3F SEPTIN7 SIX1 SIX4 SIX6 SLC26A2 SLC2A12 SMAD6 SMG6 SNIP1 SNX32 SNX5 SOX11 SPCS1 SPPL2C STH STK38 SYN3 SYNDIG1L TCF12 TCF7L2 TEKT2 TES TFAM TFAP2B THSD7A TIGD6 TLCD5 TMCO1 TMEM181 TMEM196 TMEM263 TMEM37 TOMM22 TOR1AIP2 TRAPPC3 TRIB2 TRIM31 TRIM40 TRIOBP TXNRD2 UBE2D1 USP3 USP38 VCAM1 WNT2B WNT3 WNT9B YAP1 YPEL4 ZBTB34 ZMYND10 ZNF280D ZNF408 ZNF638 ZNRD2

Column: iovs-66-6-7_s001.xlsx-Table_S8-Unnamed_1
Genes (254): ABCA1 ABLIM2 ABRAXAS2 ACP2 ADAMTS8 AFAP1 AGER AGPAT1 AIF1 ALDH9A1 ANGPT1 ANGPT2 ANGPTL2 ANKH APOE ARFGAP2 ARHGAP1 ARHGAP27 ARHGAP8 ARHGEF12 ARHGEF3 ARL17B ATAD2 ATP13A3 BAG6 BANF1 BCAS3 BICC1 BMPR1A C14orf39 C9 CADM2 CALD1 CAV1 CAV2 CBY1 CCT5 CDC27 CDH11 CDKN2A CDKN2B CEP112 CEP120 CFAP300 CFL1 CHEK2 CKAP5 CLIC5 COL11A1 COL4A3 COL8A2 COLEC12 CRHR1 CSTPP1 CTSW D2HGDH DAPP1 DDB2 DDX17 DHRS7 DIS3 DMC1 DNAJB14 DNALI1 DNM3 EEF1AKMT2 EFCAB5 EFEMP2 EGFL8 EGLN3 EHBP1L1 EID2 EMID1 ERG ETS1 EXOC2 F2 FAM227A FAM53B FBXO32 FIBP FIP1L1 FMNL2 FNDC3B FOSL1 FOXE1 FOXP1 FSAF1 GADD45GIP1 GARNL3 GAS7 GCAT GLIS1 GMDS GNB1L GNL2 GPR88 GRAP2 GTF2E2 GTPBP1 H2AZ1 HAUS8 HLA-A HLA-F HMGXB3 HSF2 HSPA4L ID1 INPP5K ITIH1 ITPR2 JOSD1 KALRN KANSL1 KCNH5 KCNK5 KCNK7 KCTD20 KCTD6 KLF3 KLF5 LAMTOR3 LATS2 LMO7 LMX1B LOXL1 LRP4 LRRC52 LRRC9 LTBP2 LTBP3 MADD MAP7D1 MAPK14 MAPT ME3 MEAF6 MECOM MGME1 MGST3 MICAL3 MOV10 MPHOSPH9 MTAP MTRFR MUS81 MVB12B MYBPC3 MYL4 MYO9B NEU1 NPC2 NR1H3 NSF NSRP1 NT5DC2 NTAQ1 OGFOD2 OVOL2 PACSIN3 PBX2 PCNX4 PDE7B PIBF1 PITPNM2 PKHD1 PLEKHM1 PLEKHS1 PLK4 PNPT1 POLR1F POU2F3 POU6F2 PPT2 PRDM16 PRR5-ARHGAP8 PRRC2A PRRT1 PRSS23 PSAT1 PUSL1 PXT1 RALGPS1 RAPSN RELN RFX4 RHBDD2 RIC8B RNF212 RNF5 RSPO1 RTL10 SACK1A SART1 SCFD2 SCTR SCYL1 SEMA3E SEMA3F SEPTIN7 SIX1 SIX4 SIX6 SLC26A2 SLC2A12 SMAD6 SMG6 SNIP1 SNX32 SNX5 SOX11 SPCS1 SPPL2C STH STK38 SYN3 SYNDIG1L TCF12 TCF7L2 TEKT2 TES TFAM TFAP2B THSD7A TIGD6 TLCD5 TMCO1 TMEM181 TMEM196 TMEM263 TMEM37 TOMM22 TOR1AIP2 TRAPPC3 TRIB2 TRIM31 TRIM40 TRIOBP TXNRD2 UBE2D1 USP3 USP38 VCAM1 WNT2B WNT3 WNT9B YAP1 YPEL4 ZBTB34 ZMYND10 ZNF280D ZNF408 ZNF638 ZNRD2
